Paper: PMC8695082
Source: Rummagene, which extracts columns of genes from supplementary tables. Genes are given as human symbols even where the study used another organism, and not in the table's order.

Column: RA-011-D0RA09117K.nxml--Gene_symbol
Caption: 149 and DC > 7 were selected, and their detailed information is listed in **Table 1**  Information of the core targetsPIK3R1SRCAKT1EGFRMMP9
Genes (5): AKT1, EGFR, MMP9, PIK3R1, SRC
